Gene lists read by software from the paper's tables and supplementary files (Rummagene). Names were converted to human gene symbols, whatever the organism studied; row order is not kept.

Genes (14): CHMP4B SLC37A3 MZT2B FN1 ST6GALNAC1 CXCL10 UFSP1 TIFAB TCN2 CLEC4F ZNG1F ATF3 MT2A PIM3
Column: pone.0241838.s003.docx-0-Unnamed_0
Caption: We employed a regression-based technique, LASSO, to select genes with the greatest predictive ability (**S3 Table**)  Per-gene performance of the 18 model transcripts.(DOCX)  Click here for additional data file

Paper: PMC7647097
